Paper: PMC9992542
Gene lists read by software from the paper's tables and supplementary files (Rummagene). Names were converted to human gene symbols, whatever the organism studied; row order is not kept.

Column: Table2.XLSX-S2-Table_S2_The_primer_sequences_for_qRT-PCR
Genes (6): CXCL10, MEIS2, VSIG4, GAPDH, CXCL13, ZNF532

Column: Table2.XLSX-S3-Table_S3_Summary_of_36_angiogenesis-related_genes; Table2.XLSX-S4-Table_S4_The_prognostic_values_of_36_ARGs_in_patients_with_CRC
Genes (36): PGLYRP1, COL3A1, THBD, JAG1, LRPAP1, SERPINA5, APOH, POSTN, VTN, SPP1, SLCO2A1, KCNJ8, VAV2, PDGFA, CXCL6, STC1, JAG2, VEGFA, FGFR1, ITGAV, OLR1, FSTL1, TIMP1, LPL, TNFRSF21, PRG2, COL5A2, MSX1, S100A4, LUM, CCND2, APP, PF4, VCAN, NRP1, PTK2

Column: Table2.XLSX-S5-Table_S5_Spearman_correlation_analysis_of_the_36_angiogenesis-related_genes
Genes (33): FGFR1, LPL, POSTN, COL3A1, PTK2, PRG2, NRP1, VCAN, ITGAV, VAV2, SERPINA5, THBD, KCNJ8, PGLYRP1, SPP1, CCND2, TNFRSF21, APP, SLCO2A1, JAG1, FSTL1, MSX1, VEGFA, S100A4, COL5A2, STC1, PDGFA, TIMP1, LRPAP1, VTN, PF4, LUM, OLR1

Column: Table2.XLSX-S5-Unnamed_1
Genes (33): COL3A1, NRP1, TIMP1, MSX1, JAG2, VEGFA, SLCO2A1, CXCL6, PTK2, VAV2, S100A4, APP, JAG1, LPL, PF4, SPP1, APOH, POSTN, ITGAV, VTN, PDGFA, COL5A2, LUM, TNFRSF21, PGLYRP1, FSTL1, PRG2, THBD, OLR1, SERPINA5, KCNJ8, FGFR1, STC1

Column: Table2.XLSX-S11-Table_S11_Prognostic_analysis_of_123_subtype-related_genes_using_a_univariate_Cox_regression_model
Genes (122): TMEM45A, LMOD1, SERPINE1, MYL9, FAP, COL11A1, CNN1, ARMCX2, ARL4C, LOXL1, COL1A2, SPHK1, ITGBL1, TNFAIP6, FIBIN, NXN, SYNPO2, RAI14, CYBRD1, COL4A1, RAMP1, MEIS1, CLMP, CXCL9, CXCL13, MGP, CYP1B1, MXRA8, ANGPTL2, WWTR1, CTSL, INHBA, GPX8, POSTN, GJA1, FERMT2, COL8A1, ITGA5, PXDN, TAGLN, VEGFC, CXCL10, C3orf80, ISLR, SPARC, CAV1, FCGR2B, MSRB3, COL6A2, THBS2, ZNF532, EFEMP2, AOC3, TIMP2, HTRA1, CD109, UBE2E2, LOX, SPARCL1, PRELP, SPOCK1, COL3A1, SLIT2, BGN, OLR1, HOPX, CALD1, GPR15LG, SRPX, KCNE4, TUBB6, BCAT1, NEXN, SPON1, PKD2, HMCN1, FLNA, COL5A2, ZFPM2, COL8A2, CRISPLD1, FBN1, TSPYL5, DDR2, VGLL3, COL5A1, COL10A1, C5AR1, MEIS2, CRYAB, SPP1, COLEC12, SLC2A3, GEM, ADAM12, SGCE, PRRX1, AKAP12, EGR2, AEBP1, ARMCX1, EMILIN1, VIM, SFRP2, RGS2, PLN, NUAK1, F13A1, TNS1, OLFML2B, COMP, HEG1, FRMD6, VCAN, MARCO, DPYSL3, VSIG4, LGALS1, GFPT2, ASPN, TMEM47, GAS1
